Paper: PMC8035455
Source: Rummagene, which extracts columns of genes from supplementary tables. Genes are given as human symbols even where the study used another organism, and not in the table's order.

Column: JGH3-5-508-s001.docx-0-Table_S1_Genes_assayed_in_tissues_by_digital_next-generation_sequencing
Caption: approximately 2800 hotspot mutations in 50 cancer‐related genes from the COSMIC database 38 (Table **S1**)  Table S1. Genes assayed in tissues by digital next‐generation sequencing. Table S2. Genes assayed in cell‐free DNA by digital next‐generation sequencing. Table S3. Coverage analyses of digital next‐generation sequencing  Click here for additional data file
Genes (10): ABL1 AKT1 ALK APC ATM BRAF CDH1 CDKN2A CSF1R CTNNB1

Column: JGH3-5-508-s001.docx-0-Table_S1_Genes_assayed_in_tissues_by_digital_next-generation_sequencing_1; JGH3-5-508-s001.docx-0-Table_S1_Genes_assayed_in_tissues_by_digital_next-generation_sequencing_2
Genes (10): EGFR ERBB2 ERBB4 EZH2 FBXW7 FGFR1 FGFR2 FGFR3 FLT3 GNA11

Column: JGH3-5-508-s001.docx-0-Table_S1_Genes_assayed_in_tissues_by_digital_next-generation_sequencing_3; JGH3-5-508-s001.docx-0-Table_S1_Genes_assayed_in_tissues_by_digital_next-generation_sequencing_4
Genes (10): GNAQ GNAS HNF1A HRAS IDH1 IDH2 JAK2 JAK3 KDR KIT

Column: JGH3-5-508-s001.docx-0-Table_S1_Genes_assayed_in_tissues_by_digital_next-generation_sequencing_5; JGH3-5-508-s001.docx-0-Table_S1_Genes_assayed_in_tissues_by_digital_next-generation_sequencing_6
Genes (10): KRAS MET MLH1 MPL NOTCH1 NPM1 RB1 RET SMAD4 SMARCB1

Column: JGH3-5-508-s001.docx-0-Table_S1_Genes_assayed_in_tissues_by_digital_next-generation_sequencing_7
Genes (10): NRAS PDGFRA PIK3CA PTEN PTPN11 SMO SRC STK11 TP53 VHL

Column: JGH3-5-508-s001.docx-1-Table_S2_Genes_assayed_in_cell-free_DNA_by_digital_next-generation_sequencing_1
Genes (12): AKT1 ALK APC CCND1 CTNNB1 ERBB2 FGFR1 FGFR3 GNAQ KRAS NTRK1 ROS1

Column: JGH3-5-508-s001.docx-1-Table_S2_Genes_assayed_in_cell-free_DNA_by_digital_next-generation_sequencing_2
Genes (12): ALK BRAF CCND2 DDR2 FBXW7 FGFR1 FGFR2 GNAS MAP2K1 MET NTRK3 SF3B1

Column: JGH3-5-508-s001.docx-1-Table_S2_Genes_assayed_in_cell-free_DNA_by_digital_next-generation_sequencing_3
Genes (12): AR CCND3 EGFR ERG FGFR2 FGFR3 HRAS MAP2K2 NTRK1 PDGFRA PTEN SMAD4

Column: JGH3-5-508-s001.docx-1-Table_S2_Genes_assayed_in_cell-free_DNA_by_digital_next-generation_sequencing_4
Genes (12): ARAF CDK4 ERBB2 ETV1 FGFR3 FGFR4 IDH1 MET NTRK3 PIK3CA SMO TP53

Column: JGH3-5-508-s001.docx-1-Table_S2_Genes_assayed_in_cell-free_DNA_by_digital_next-generation_sequencing_5
Genes (10): BRAF CDK6 ERBB3 FGFR1 FLT3 IDH2 MET MTOR RAF1 RET

Column: JGH3-5-508-s001.docx-1-Unnamed_6
Genes (10): CHEK2 EGFR ESR1 FGFR2 GNA11 KIT MYC NRAS RET ROS1
